Paper: PMC4972535 (part 2 of 2)
Gene lists read by software from the paper's tables and supplementary files (Rummagene). Names were converted to human gene symbols, whatever the organism studied; row order is not kept.

Column: mmc4.xlsx-commonly_regulated_genes-Unnamed_2
Genes (11): ATF5, DYRK1B, FAXC, FBXL3, GNAI3, GRIP1, HEXA, IQCC, PPP1R15A, YAF2, ZNF778

Column: mmc4.xlsx-commonly_regulated_genes-down-regulated_genes
Genes (236): ABLIM3, ACOT8, ADAMTS9, ADNP, ADRA1A, AEBP1, AEN, AFAP1, AGPAT2, AHNAK2, ALDH1L2, ANAPC4, APEH, ARAP2, ARFRP1, ARHGAP10, ARHGEF1, ARHGEF28, ARID4B, ARPC1A, ATP5MF-PTCD1, ATXN2, ATXN7L2, BCHE, BICDL1, BLOC1S6, BLTP2, BRWD3, CANX, CARD19, CBR1, CCDC171, CCDC82, CCT5, CDC7, CDH1, CDK10, CENPO, CEP120, CFAP91, CHKB, CHST1, CLDND1, CMC1, CNDP2, CPAP, CPNE8, CSNK1G1, CYB561, DBT, DCUN1D1, DDX19A, DDX21, DDX24, DENND1A, DNAJC13, DNAJC25, DPP10, DPY19L1, ELP1, EML4, EP300, EPB41L4A, EPHA2, ERC1, FADS1, FAM43A, FAT1, FBXO22, FMC1-LUC7L2, FMN2, FNTA, FOXD4L4, FOXM1, FRAS1, FZD2, GDAP1L1, GDAP2, GFOD2, GLDC, GPR162, GPSM1, GRB10, GRID2, H1-2, H1-5, H4C1, H4C4, HEPH, HES5, HPCA, HSPH1, HYDIN, IFT25, IRX5, ITM2C, KCNIP2, KIAA1549L, KLHDC8A, KLHL25, KRABD2, L3MBTL1, LAYN, LDAF1, LGI3, LMLN, LMNB1, LRRC41, LUZP2, LZTS3, MAP4, MAP6D1, MAP9, MAPK15, MARK1, MARK3, MCM3, MGST1, MRE11, MRPL3, MRPS30, MRPS35, MSH5, MTBP, MTERF3, NAA35, NAALAD2, NAPA, NBEAL1, NDP, NDUFB10, NDUFS4, NECAP2, NFATC4, NFKBIZ, NGFR, NKTR, NOP2, NSL1, NUP50, NUP85, NYAP1, NYNRIN, OGT, ONECUT2, OS9, P3H3, PAIP2, PARP14, PCDHB7, PCYT1B, PDIA6, PEX19, PGM5, PIK3R2, PILRA, PLCH2, PMS1, PPP1R26, PPT2, PRCP, PSIP1, PTPN12, PTPN13, RARS1, RASA2, RENBP, RESF1, RILPL1, RINT1, RNF24, ROBO2, RPL39, RPS6KL1, RUFY3, SART1, SCLY, SCP2, SDHB, SEL1L3, SERF1B, SERPINE1, SHISA6, SKI, SLC30A10, SLC39A3, SMTN, SNAPC4, SNX12, STAT2, STK39, STN1, STRN, SYNE1, SYT13, TAF1C, TAS2R13, TAS2R14, TAS2R19, TAS2R3, TAS2R4, TAS2R5, TBC1D31, TEKT2, TENM1, THOC3, TIMCC, TIMM50, TIMM8B, TMA7, TMEM256, TMEM38B, TMEM43, TNFRSF25, TPI1, TPM2, TPPP3, TRMO, TSPAN17, TXLNG, UCHL3, USP1, USP13, WASHC2C, WDR11, WDR55, WIPF1, XBP1, XKR9, ZFP2, ZMAT5, ZMPSTE24, ZNF462, ZNF496, ZNF775, ZNRF3

Column: mmc4.xlsx-commonly_regulated_genes-Unnamed_5
Genes (1584): ABCC10, ABCD2, ABCD3, ABCG4, ABHD11, ABHD15, ABHD3, ABHD6, ABLIM2, ABR, ABRAXAS1, ABTB3, ACADVL, ACBD7, ACHE, ACOT9, ACP6, ACSF2, ACTG2, ACTL6B, ACTN1, ACTR3B, ACTR5, ACVR1, ADA, ADAM15, ADAMTS1, ADAMTS6, ADAMTS7, ADCK2, ADCY1, ADCY9, ADGRA2, ADGRB1, ADGRG6, ADRA1A, AEBP1, AEN, AFAP1L2, AGPAT2, AHNAK2, AK9, AKAP1, AKR1B1, AKR1C3, ALDH1B1, ALDH1L2, ALDH4A1, ALDH7A1, AMDHD2, AMOT, AMOTL1, AMY2B, ANKRD13B, ANKRD42, ANKRD9, ANKS6, ANXA1, ANXA11, ANXA5, AP2S1, APAF1, APBB3, APEH, APLP2, APOE, APP, AQP1, AR, ARAP2, ARFIP1, ARHGAP10, ARHGAP11A, ARHGAP18, ARHGAP20, ARHGAP28, ARHGAP29, ARHGAP44, ARHGEF1, ARHGEF10, ARHGEF17, ARHGEF28, ARHGEF3, ARID3A, ARID4B, ARID5B, ARL13B, ARL15, ARL2, ARL6IP1, ARMCX3, ARMH1, ARMH4, ARPC1A, ARRDC4, ARSA, ASAP3, ASF1A, ASF1B, ASMTL, ATF3, ATP10D, ATP11A, ATP1A1, ATP23, ATP2A2, ATP6V1H, ATP7A, ATP7B, ATP8A1, AURKAIP1, AVPI1, AXIN2, B2M, B3GNT2, B4GALNT1, B4GALT1, BAG1, BAG3, BAIAP3, BARD1, BARX1, BAX, BAZ1A, BBS9, BCAM, BCAS4, BCHE, BCKDHB, BCKDK, BCL2L11, BEND4, BLTP2, BLVRA, BMF, BMP2, BMP6, BMP7, BMP8B, BNC2, BOK, BRCA1, BRF1, BRINP2, BTBD8, BTG1, BTG3, BTN2A2, BTN3A2, BYSL, C12orf75, C14orf119, C17orf67, C19orf73, C1QL1, C1QL4, C1orf52, C20orf96, C2CD2, C3orf80, C6orf118, CA13, CA2, CA8, CABP1, CACNA1D, CACNA1E, CACNA1H, CACNG5, CAMK1G, CAMK4, CAMKK1, CAMKV, CARD19, CARHSP1, CARMIL1, CAST, CAV2, CAVIN1, CBLN1, CBR1, CBX1, CCDC125, CCDC134, CCDC142, CCDC148, CCDC152, CCDC171, CCDC24, CCDC32, CCDC74A, CCDC82, CCDC85B, CCNB1IP1, CCND2, CCND3, CCNE2, CCNJL, CCS, CD82, CD83, CD9, CDC45, CDC6, CDC7, CDCA5, CDCA7L, CDH7, CDIN1, CDK2, CDK20, CDKL2, CDKN1B, CDKN1C, CDKN2B, CDKN3, CDON, CDR2, CDT1, CDYL, CEACAM19, CEBPA, CEBPG, CECR2, CELF2, CEMIP2, CENPO, CEP120, CEP44, CEP85, CES4A, CETN3, CFAP20, CFAP263, CFAP300, CFAP91, CGNL1, CHCHD6, CHD7, CHKA, CHML, CHMP2B, CHODL, CHPF, CHPF2, CHRD, CHRDL1, CHRM4, CHRNA3, CHRNA5, CHST1, CHST11, CIB1, CISD1, CISD3, CIT, CKAP2, CKAP2L, CLCN4, CLDND1, CLGN, CLIC4, CLMN, CLN8, CLTB, CMC1, CMC4, CMPK2, CMSS1, CMTM8, CNGA3, CNN1, CNN2, CNTN1, COA4, COBLL1, COG2, COL12A1, COL14A1, COL18A1, COL27A1, COL2A1, COL5A1, COL6A2, COL7A1, COLGALT1, COPA, COQ10B, COX5B, COX6C, COX7B, CPAP, CPB1, CPLX1, CPLX2, CPNE3, CPNE4, CPT1A, CRABP2, CREB3L2, CRYAB, CRYL1, CRYZ, CSMD2, CSRP1, CSRP2, CTBS, CTDP1, CTSB, CTSC, CTSH, CTXN2, CXXC5, CYB561, CYB5A, CYB5R1, CYLD, CYP2U1, CYP46A1, CYP4V2, CYSTM1, DAAM2, DAP, DAXX, DCAF4, DCDC1, DDHD1, DECR1, DENND3, DEPDC4, DGAT2, DGKA, DGKI, DHRS2, DHRS7B, DIMT1, DLC1, DLGAP3, DMAC1, DNAAF11, DNAAF3, DNAH11, DNAJB4, DNAJC12, DNAJC14, DNAJC19, DNAJC24, DNAJC25, DNPEP, DOC2B, DOCK6, DOCK9, DOK1, DPF3, DPH6, DPP10, DPY19L1, DRAM1, DRD2, DSEL, DSG2, DTL, DTNBP1, DUSP10, DUSP14, DUSP23, DUSP5, DVL2, DYDC2, DYNC2H1, DYNC2I1, DYRK3, E2F1, EBAG9, EBF1, EBPL, ECE1, ECEL1, ECI2, EDARADD, EDEM1, EDEM2, EEF2KMT, EEFSEC, EEIG2, EFEMP1, EFHD1, EFNA5, EFNB1, EGLN3, EHD2, EHD3, EHD4, EHHADH, EID3, EIF2B3, EIF4A3, ELAPOR1, ELK3, ELMOD1, ELOVL4, EML2, EML4, EML6, EMP1, EMP2, EN2, ENDOD1, ENGASE, ENKD1, ENO1, ENOPH1, ENPP1, ENTREP2, EPB41L4A, EPHA4, EPHA6, EPS15, ERBB3, ERBB4, ERC1, ERN1, ERO1B, ESPN, ESRRG, ETHE1, ETV1, EVC, EXOC1, EXTL2, EYA1, EYA4, EZH2, F3, FAABTP, FADS3, FAH, FAM124A, FAM135B, FAM229B, FAM234A, FAM234B, FAM3C, FAM43A, FAM50A, FAM81A, FANCE, FANCF, FANCL, FAR1, FAT1, FBLN5, FBN2, FBXL4, FBXO16, FBXO17, FBXO2, FBXO48, FCSK, FECH, FGF11, FGF12, FGF2, FGF9, FGFR4, FHIP1B, FHL2, FIG4, FIGN, FKBP14, FKBP5, FKBP7, FLNB, FLT4, FLVCR2, FN1, FOXD1, FOXO1, FOXO4, FOXP2, FOXP4, FRAS1, FRAT2, FREM2, FRMD6, FST, FSTL5, FURIN, FXYD5, FXYD7, FYCO1, FZD5, FZD8, FZD9, G6PD, GABRA5, GABRB1, GABRQ, GADD45A, GADD45B, GALE, GALK1, GALNT10, GALNT16, GALNT18, GALT, GAMT, GAREM1, GART, GAS2L1, GAS2L3, GAS6, GBX2, GCA, GCAT, GCHFR, GDPD5, GEM, GEMIN6, GFPT2, GGCT, GINS2, GINS4, GIPR, GKAP1, GLB1L2, GLCE, GLDC, GLO1, GLRA1, GLRA3, GLRB, GLRX, GM2A, GMPPA, GMPR, GNG11, GNG5, GNG7, GNG8, GNL1, GNPTAB, GNS, GOLIM4, GOT1, GPAA1, GPC5, GPD1L, GPD2, GPR155, GPR158, GPR176, GPR180, GPR37, GPRC5C, GPRIN3, GPSM2, GPX3, GRAMD1B, GRAMD1C, GRB14, GRID1, GRIN3A, GRIP2, GRK3, GRM1, GRM3, GSE1, GSN, GTF3C1, GUCY1B1, GYG2, H1-0, H1-10, H1-2, H1-3, H1-4, H1-5, H2AC11, H2AC12, H2AC14, H2AC16, H2AC17, H2AC25, H2AJ, H2BC9, H3C1, H3C11, H3C12, H3C6, H4C1, H4C11, H4C12, H4C13, H4C2, H4C3, H4C4, HABP4, HAPLN3, HAPLN4, HCN1, HCRTR2, HDAC1, HEBP1, HEBP2, HELB, HEPH, HERC5, HERC6, HES1, HES4, HES5, HES6, HIBCH, HIF3A, HK2, HLA-B, HLA-C, HLA-E, HMG20B, HMGA1, HMGN3, HMOX1, HOXA4, HOXB4, HOXB9, HPCA, HS2ST1, HS3ST3A1, HS3ST3B1, HSD11B1L, HSD17B11, HSD17B4, HSPA12A, HSPA1A, HSPA1B, HSPA4L, HSPB1, HSPE1, HSPG2, HSPH1, HYCC1, HYDIN, ICAM5, ID1, IDE, IFI27L1, IFI30, IFI6, IFIT1, IFT25, IGF1R, IGF2BP1, IGFBP4, IGFBP5, IGFBPL1, IGSF9, IKBKB, IL11, IL11RA, IL17RA, IL17RD, IMMP2L, INAFM1, INAVA, INF2, INHBA, INPP1, INPP5A, INPP5F, INTS8, IPMK, IQSEC2, IRF3, IRF5, IRX5, ISOC1, ISY1, ITGA4, ITGA5, ITGA7, ITGA8, ITGA9, ITGAV, ITGB3BP, ITM2C, JAKMIP1, JCAD, JOSD2, JPH1, JRKL, JUNB, KANK2, KATNB1, KCNB1, KCNC2, KCNC4, KCNG1, KCNH3, KCNIP1, KCNIP2, KCNJ11, KCNJ3, KCNJ5, KCNQ5, KCNV1, KCTD1, KHDRBS2, KHDRBS3, KIAA0319, KIAA0513, KIAA0586, KIAA1328, KIAA1671, KIF16B, KIF17, KIRREL2, KIRREL3, KIT, KIZ, KLF16, KLF5, KLHL14, KLHL17, KLHL21, KLHL32, KLRG1, KRABD2, KRAS, KREMEN1, KYAT1, L3MBTL3, LACTB, LAMA1, LAMB1, LAMB2, LAMC1, LAPTM4B, LARGE1, LATS2, LAYN, LDAF1, LDB2, LGALS1, LGI3, LGMN, LGR4, LHFPL3, LIG4, LIMK2, LIMS3, LITAF, LMNB2, LNP1, LNX2, LOC728392, LOXL1, LPCAT2, LPL, LRAT, LRBA, LRMDA, LRP2BP, LRRC1, LRRC10B, LRRC34, LSM4, LTA4H, LTBP1, LURAP1, LURAP1L, LUZP1, LYPD3, LYRM9, LYSET, LYSMD4, LYST, LZTS3, MACROD2, MANSC1, MAOA, MAP2K6, MAP3K1, MAP4, MAP6D1, MAP9, MAPK15, MAPKAP1, MAPKAPK2, MAPKAPK3, MARS2, MATK, MBLAC2, MBNL2, MC4R, MCM10, MCM2, MCM3, MCM6, MCOLN1, MCRIP2, MCUB, MDN1, MED27, MED30, MEF2D, MERTK, METRNL, MFAP2, MFAP3L, MFNG, MFSD2A, MGME1, MIB2, MICA, MICU1, MINAR1, MIPOL1, MLF1, MLH3, MMP17, MNAT1, MOB1A, MOB3C, MPC1, MPC2, MPDZ, MPP2, MPP7, MPV17L2, MPZL1, MRAP2, MRE11, MRO, MRPS30, MSANTD4, MSH5, MSRB2, MSRB3, MSX1, MT1F, MT2A, MT3, MTERF3, MTFP1, MTHFD1, MTX2, MVB12A, MYH9, MYL12A, MYL9, MYO10, MYO5B, MYO6, MZT1, NAA35, NAB1, NALF2, NANOS1, NANP, NANS, NAPA, NAV2, NBEAL1, NBEAL2, NBPF15, NCAM2, NCEH1, NDE1, NDFIP2, NDNF, NDP, NDRG1, NDUFB10, NECAB1, NECAP2, NECTIN2, NEDD1, NEDD4, NEDD9, NEK7, NENF, NEUROD4, NFATC4, NFIC, NFKB2, NFKBIE, NFS1, NGEF, NGFR, NHERF1, NHSL3, NIBAN2, NICOL1, NID1, NIM1K, NINJ1, NIPAL3, NIT1, NIT2, NKD2, NKX3-2, NLK, NMRK1, NMT2, NOL4, NPHP4, NPL, NPNT, NPPC, NPTN, NR2C2AP, NR2F6, NR3C2, NRBP1, NRG1, NRGN, NRIP3, NRM, NRP2, NSL1, NT5DC2, NT5DC3, NTN4, NTPCR, NUDCD1, NUDT16, NUDT18, NUDT22, NUDT6, NUDT7, NUP62CL, NUP85, NWD2, NXN, NXPH3, NYNRIN, OCA2, OCLN, OGDHL, OPA1, ORMDL2, OS9, OSBPL3, OTULINL, OXLD1, OXNAD1, OXR1, OXSM, P4HA2, PACRG, PAGR1, PAIP2B, PALD1, PALM3, PALS1, PAM, PAOX, PAPPA2, PAQR3, PARD6A, PARM1, PCDH19, PCDH20, PCDHA8, PCK2, PCLAF, PCMT1, PCP4, PCP4L1, PCSK1, PCSK5, PCYT1B, PDCL, PDE11A, PDE1B, PDE2A, PDE5A, PDE6D, PDE7B, PDGFB, PDIA6, PDK4, PDLIM1, PDZRN3, PEAK1, PEX16, PEX19, PEX6, PGM2, PGM5, PGP, PHACTR2, PHETA1, PHF13, PHF21B, PHKA1, PHLDA3, PID1, PIEZO2, PIGF, PIGN, PIGS, PIK3CD, PILRA, PILRB, PINX1, PIP4K2A, PIPOX, PITPNM1, PKDCC, PKNOX2, PKP2, PKP4, PLA2G12A, PLA2G4A, PLAAT1, PLAT, PLCB3, PLCB4, PLCD3, PLCH2, PLCL1, PLCL2, PLEKHA2, PLEKHG3, PLGRKT, PLIN3, PLOD2, PLPP6, PLPPR4, PLS1, PLS3, PLSCR1, PLXND1, PMAIP1, PMP2, PMS1, PMVK, PNKP, PNO1, PNP, PNPLA3, PNPO, POC5, POGLUT3, POLA2, POLD1, POLK, POLR1G, POLR2L, POLR3H, POLR3K, POPDC1, POPDC3, PPARA, PPARD, PPARGC1A, PPAT, PPFIA4, PPIC, PPIF, PPIG, PPM1E, PPP1R14C, PPP1R16B, PPP1R17, PPP1R1A, PPP1R26, PPP1R3D, PPP4R4, PPT2, PRADC1, PRCP, PREX1, PRICKLE2, PRKCA, PRKCB, PRKCE, PRKCG, PRKCQ, PRKD2, PRKD3, PRKN, PRORP, PROSER2, PRPF40B, PRPSAP1, PRRG1, PRSS12, PRSS35, PRXL2A, PSD3, PSMD10, PSME1, PSTPIP2, PTGIS, PTK7, PTPDC1, PTPN11, PTPN12, PTPN13, PTPN14, PTPN3, PTPRN, PTPRN2, PTPRR, PTRH1, PWWP2B, PXK, PYCR3, PYGL, RAB11FIP1, RAB11FIP5, RAB28, RAB29, RAB31, RAB3B, RAB3IL1, RAB3IP, RABGEF1, RAD51, RADIL, RADX, RALB, RALGAPA2, RAPGEF5, RARS1, RASD2, RASGEF1A, RASGEF1B, RASGRP2, RASSF2, RASSF7, RASSF8, RBBP8, RBBP9, RBIS, RBM20, RBM24, RBPMS2, RCAN1, RCL1, RCOR1, RDH10, REEP6, RELT, RESF1, REX1BD, REXO2, RFC2, RFPL2, RFTN1, RFXANK, RGL2, RGS10, RGS16, RGS6, RGS7BP, RGS8, RGS9, RHBDF1, RHOA, RHOT1, RHPN1, RIDA, RILPL1, RIMKLA, RIMS3, RIMS4, RIPK2, RIPOR2, RITA1, RNF122, RNF13, RNF8, ROPN1L, ROR1, ROR2, RORB, RPL39L, RPRM, RPS6KA1, RPS6KA2, RPS6KA5, RPS6KL1, RRBP1, RRM1, RRS1, RSRC1, RSU1, RTBDN, RTN4RL2, RUSC1, RXRG, S100A10, S100A11, S100B, SAMD12, SAMD3, SAMHD1, SAT1, SATB2, SAV1, SBF1, SCARB1, SCARF2, SCLY, SCN1B, SCN3B, SCPEP1, SCRN2, SCUBE1, SDC4, SDHA, SDHAF3, SDHAF4, SDHB, SEC61G, SEL1L3, SELENOW, SEMA3C, SEMA3D, SEMA3E, SEMA6B, SERPINE1, SERPINI1, SERTAD3, SETD3, SF3B5, SFXN2, SGPP2, SGSM3, SH2B3, SH2D5, SH3BP1, SH3GL3, SHC1, SHC4, SHFL, SHISA6, SHISA7, SHISA9, SHKBP1, SHMT1, SHMT2, SHQ1, SHTN1, SIAH3, SIL1, SIPA1L1, SIPA1L3, SIRPA, SIX4, SKAP2, SLC10A4, SLC12A4, SLC12A7, SLC16A13, SLC16A2, SLC17A5, SLC17A8, SLC18A3, SLC1A5, SLC23A2, SLC24A2, SLC25A10, SLC25A20, SLC25A23, SLC25A30, SLC25A39, SLC25A42, SLC29A4, SLC2A13, SLC30A10, SLC30A3, SLC33A2, SLC35D4, SLC35F2, SLC35G2, SLC38A10, SLC39A14, SLC39A3, SLC39A8, SLC40A1, SLC41A1, SLC41A2, SLC44A1, SLC48A1, SLC4A11, SLC4A2, SLC4A8, SLC66A3, SLC7A10, SLC7A3, SLC7A5, SLC8A2, SLC9A5, SLC9A9, SLFN5, SLIT3, SLITRK2, SLITRK4, SMAD9, SMARCA2, SMIM8, SMOC2, SMTN, SMYD3, SNAP25, SNAPC1, SNAPC2, SNAPC4, SND1, SNF8, SNTA1, SNX16, SNX25, SNX32, SOCS2, SORD, SOSTDC1, SOWAHC, SOX3, SPART, SPATA13, SPATA6, SPCS3, SPHK1, SPICE1, SPIRE2, SPP1, SPRYD7, SPSB1, SPSB4, SPTB, SPTSSA, SRGAP1, SRP54, SRRM3, SRXN1, SSBP4, ST6GALNAC3, ST8SIA5, STAC, STAC2, STARD13, STAT1, STC2, STEAP2, STEAP3, STIM1, STIM2, STK10, STK17A, STK17B, STK38, STK39, STN1, STOM, STOML2, STON2, STPG1, STRAP, STRN, STX12, STX17, STX1A, STXBP6, SULF2, SULT1C4, SURF4, SUSD4, SUSD5, SVIL, SWAP70, SYDE2, SYN1, SYN2, SYNDIG1, SYNE2, SYNJ2, SYNPR, SYT13, SYT2, SYT6, SYT7, SYTL2, SYTL5, TAF10, TAFA4, TAFA5, TAMALIN, TAOK3, TAP2, TARBP2, TAS2R5, TAX1BP1, TBC1D31, TBC1D8, TBCCD1, TCF24, TCF3, TCFL5, TCP11L2, TCTN3, TDRKH, TEAD4, TENT5A, TES, TESC, TEX30, TGFB1, TGFBI, TGS1, THOC3, THRB, THUMPD2, THY1, TIAM1, TIAM2, TIFA, TIGD2, TLCD4, TLE2, TLN2, TLR4, TMA7, TMCC2, TMCC3, TMEM107, TMEM108, TMEM126B, TMEM150C, TMEM158, TMEM164, TMEM205, TMEM229B, TMEM232, TMEM255A, TMEM256, TMEM38B, TMEM43, TMEM45A, TMEM50A, TMEM54, TMEM63C, TMEM65, TMEM74, TMEM87B, TMEM8B, TMEM98, TMOD3, TMTC1, TMTC3, TMUB1, TMX1, TNFRSF12A, TNFRSF19, TNNT1, TOMM34, TP53I11, TPCN1, TPD52, TPI1, TPM2, TPMT, TPST2, TRABD, TRAF6, TRAM1L1, TRAPPC3, TRAPPC9, TRIM25, TRIM45, TRIM59, TRIM68, TRIP10, TRIQK, TRMT61B, TRNP1, TRPT1, TSC22D4, TSEN34, TSPAN12, TSPAN15, TSPAN17, TSPAN33, TSPAN4, TSPAN9, TSSK1B, TTBK2, TTC39B, TTC9B, TTF2, TUBA4A, TUBB6, TUFM, TUSC1, TUT1, TXLNG, TXN, TXNIP, UACA, UAP1L1, UBB, UBE2E2, UBTD1, UCHL3, UCP2, ULBP1, ULBP2, ULBP3, UNC13B, UNC5A, UNC5B, UNC93B1, UQCRHL, USB1, USO1, USP1, USP13, USP28, UTP18, UTP20, UTRN, UXS1, VASP, VAV3, VPS13A, VPS41, VRK1, VSTM2L, VWC2, WASF3, WDHD1, WDR17, WDR19, WDR62, WDR76, WDTC1, WEE1, WFS1, WHRN, WIPF1, WIPI1, WNK1, WSCD1, WWC2, XBP1, XKR9, XPOT, YARS1, YBX2, YBX3, YES1, ZC3HAV1, ZCWPW2, ZDHHC13, ZDHHC2, ZDHHC21, ZDHHC23, ZEB1, ZFAND4, ZFAND6, ZFPM1, ZFYVE28, ZMAT4, ZMAT5, ZNF101, ZNF225, ZNF354C, ZNF385D, ZNF514, ZNF516, ZNF555, ZNF560, ZNF607, ZNF761, ZNF774, ZNF792, ZNF845, ZNF883, ZNRF3

Column: mmc4.xlsx-commonly_regulated_genes-Unnamed_6
Genes (125): ADRA1A, AEBP1, AEN, AGPAT2, AHNAK2, ALDH1L2, APEH, ARAP2, ARHGAP10, ARHGEF1, ARHGEF28, ARID4B, ARPC1A, BCHE, BLTP2, CARD19, CBR1, CCDC171, CCDC82, CDC7, CENPO, CEP120, CFAP91, CHST1, CLDND1, CMC1, CPAP, CYB561, DNAJC25, DPP10, DPY19L1, EML4, EPB41L4A, ERC1, FAM43A, FAT1, FRAS1, GLDC, H1-2, H1-5, H4C1, H4C4, HEPH, HES5, HPCA, HSPH1, HYDIN, IFT25, IRX5, ITM2C, KCNIP2, KRABD2, LAYN, LDAF1, LGI3, LZTS3, MAP4, MAP6D1, MAP9, MAPK15, MCM3, MRE11, MRPS30, MSH5, MTERF3, NAA35, NAPA, NBEAL1, NDP, NDUFB10, NECAP2, NFATC4, NGFR, NSL1, NUP85, NYNRIN, OS9, PCYT1B, PDIA6, PEX19, PGM5, PILRA, PLCH2, PMS1, PPP1R26, PPT2, PRCP, PTPN12, PTPN13, RARS1, RESF1, RILPL1, RPS6KL1, SCLY, SDHB, SEL1L3, SERPINE1, SHISA6, SLC30A10, SLC39A3, SMTN, SNAPC4, STK39, STN1, STRN, SYT13, TAS2R5, TBC1D31, THOC3, TMA7, TMEM256, TMEM38B, TMEM43, TPI1, TPM2, TSPAN17, TXLNG, UCHL3, USP1, USP13, WIPF1, XBP1, XKR9, ZMAT5, ZNRF3

Column: mmc3.xlsx-Valproic_acid-Unnamed_1
Caption: was established after treatment of SA001-derived neurons by lithium or VPA (Fig. 4a and **Table S3**)  Table S3mRNA profiling of neuronal and synaptic gene following lithium and VPA treatmentResults of fold change expression of treated cells vs DMSO for all the genes present in the two mRNA profiling assays, namely the “synaptic protein” and the “GABA Glutamate” arrays. Results are provided as mean ± SD of 3 replicates (independently treated neuronal cultures)
Genes (88): ACTB, ADAM10, ADCY1, ADCY8, AKT1, ARC, B2M, BDNF, CAMK2A, CAMK2G, CDH2, CEBPB, CEBPD, CNR1, CREB1, CREM, DLG4, EGR1, EGR2, EGR3, EGR4, EPHB2, FOS, GABRA5, GAPDH, GNAI1, GRIA1, GRIA2, GRIA3, GRIA4, GRIN2A, GRIN2B, GRIN2C, GRIN2D, GRIP1, GRM1, GRM2, GRM3, GRM4, GRM5, GRM7, GRM8, HOMER1, HPRT1, IGF1, INHBA, JUN, JUNB, KIF17, KLF10, MAPK1, MMP9, NCAM1, NFKB1, NFKBIB, NGF, NGFR, NOS1, NPTX2, NR4A1, NTF3, NTF4, NTRK2, PCDH8, PICK1, PIM1, PLAT, PLCG1, PPP1CA, PPP1CC, PPP1R14A, PPP2CA, PPP3CA, PRKCA, PRKCG, PRKG1, RAB3A, RELA, RELN, RGS2, RHEB, RPLP0, SIRT1, SRF, SYNPO, TIMP1, TNF, YWHAQ

Column: mmc3.xlsx-Valproic_acid-Unnamed_8; mmc3.xlsx-Lithium-Unnamed_9
Genes (89): ABAT, ACTB, ADCY7, ADORA1, ADORA2A, ALDH5A1, APP, AVP, B2M, BDNF, CACNA1A, CACNA1B, CDK5R1, CLN3, DLG4, GABBR1, GABBR2, GABRA1, GABRA2, GABRA4, GABRA5, GABRA6, GABRB1, GABRB3, GABRD, GABRE, GABRG1, GABRG2, GABRG3, GABRQ, GABRR1, GABRR2, GAD1, GAPDH, GLS, GLUL, GNAI1, GNAQ, GPHN, GRIA1, GRIA2, GRIA3, GRIA4, GRIK1, GRIK2, GRIK4, GRIK5, GRIN1, GRIN2A, GRIN2B, GRIN2C, GRM1, GRM2, GRM3, GRM4, GRM5, GRM6, GRM7, GRM8, HOMER1, HOMER2, HPRT1, IL1B, ITPR1, MAPK1, NSF, P2RX7, PHGDH, PLA2G6, PLCB1, PRODH, RPLP0, SHANK2, SLC17A6, SLC17A7, SLC17A8, SLC1A1, SLC1A2, SLC1A3, SLC1A6, SLC32A1, SLC38A1, SLC6A1, SLC6A11, SLC6A12, SLC6A13, SLC7A11, SNCA, SRR

Column: mmc3.xlsx-Lithium-Unnamed_2
Genes (89): ACTB, ADAM10, ADCY1, ADCY8, AKT1, ARC, B2M, BDNF, CAMK2A, CAMK2G, CDH2, CEBPB, CEBPD, CNR1, CREB1, CREM, DLG4, EGR1, EGR2, EGR3, EGR4, EPHB2, FOS, GABRA5, GAPDH, GNAI1, GRIA1, GRIA2, GRIA3, GRIA4, GRIN1, GRIN2A, GRIN2B, GRIN2C, GRIN2D, GRIP1, GRM1, GRM2, GRM3, GRM4, GRM5, GRM7, GRM8, HOMER1, HPRT1, IGF1, INHBA, JUN, JUNB, KIF17, KLF10, MAPK1, MMP9, NCAM1, NFKB1, NFKBIB, NGF, NGFR, NOS1, NPTX2, NR4A1, NTF3, NTF4, NTRK2, PCDH8, PICK1, PIM1, PLAT, PLCG1, PPP1CA, PPP1CC, PPP1R14A, PPP2CA, PPP3CA, PRKCA, PRKCG, PRKG1, RAB3A, RELA, RELN, RGS2, RHEB, RPLP0, SIRT1, SRF, SYNPO, TIMP1, TNF, YWHAQ
